Paper: PMC5940106 (part 2 of 2)
Source: Rummagene, which extracts columns of genes from supplementary tables. Genes are given as human symbols even where the study used another organism, and not in the table's order.

Column: aging-10-101413-s003.xlsx-Mammals_negative_corr-geneidnameonly
Caption: with a different number of species, assessed for significance adjusted to give a q-value (**Table S3**)
Genes (57): CUL4A, HADH, CPS1, REDIC1, SYT8, ITPRIP, ARHGAP4, RAD18, EDNRB, SIM1, CDC42BPB, IQCF1, RBP3, PDZD11, CDH5, PRRC2C, BEND7, DHCR24, ACTRT2, CSE1L, KRT37, DOCK11, SAMD14, CSH2, PUS7L, RNASEH2B, GOLT1B, CELA1, BTBD8, FETUB, FCGR3A, PIAS3, PRR30, ARHGEF3, SF3B5, SPAG6, RPS15, DOCK4, DTNA, VPS53, TSLP, BUB3, KIAA0040, TAS2R4, C2orf80, GLYATL2, CPED1, ST3GAL5, CSH1, PRKG2, C12orf76, KLRC1, S100A12, ZNF561, EPM2A, TUT7, GREB1

Column: aging-10-101413-s003.xlsx-Primates_q_0_05-geneidnameonly
Caption: with a different number of species, assessed for significance adjusted to give a q-value (**Table S3**)
Genes (945): KRT5, RAF1, MTNAP1, ESYT2, KCNAB1, FHL1, NMI, C14orf39, CLDN15, NFX1, ECI1, SNX11, ST3GAL4, TPRKB, NT5DC1, BBS1, GEMIN2, ATP5MC3, NBPF4, SEMA3C, DNAJC7, ZNF43, ANAPC1, RAD54L2, P2RY6, SHANK2, SF3B5, LLGL2, RNF185, C19orf53, MRPL54, WDR93, PRXL2B, NMU, SPACA1, ITM2C, GNRH2, SLC19A1, SMR3B, SLC66A2, NADK, RBP3, SLC44A5, CEP192, GPRC5B, RPH3AL, FAM174A, ANG, PLCE1, ASCC2, GAGE12F, FPR3, SLC46A3, CES3, GLYATL2, BCHE, IRS4, BLTP1, SPEM2, CACNB1, MLST8, CRISPLD2, XRCC1, PCDHGB2, WNT2, GOLPH3, SHROOM3, ABAT, PAPOLA, POLR3D, HADH, ZBTB26, LILRB5, LPIN1, TTLL5, PUS1, PEX11A, ZNF404, DDX5, EIF4E3, C4orf51, MRPL28, RGS7, PLSCR1, BST2, COPS5, KPRP, CDC42BPB, MYO1G, SACM1L, CALN1, LMBRD2, CA6, CDHR2, PHC3, ZNF678, FAM186A, HAUS6, YARS1, KRTAP10-9, ATP1A4, SLC1A3, BCCIP, FREY1, ASIC3, GABRB3, REPIN1, H4C16, MEIG1, KANK2, MPP7, NIPSNAP3B, CCIN, STXBP2, JAGN1, MELK, SEC23A, CCDC159, CREM, SPATA3, MAP2K5, SHPK, TEKT3, SQSTM1, NBPF6, UBQLN2, TRIM49D1, SLC16A5, PBX2, PUS7L, BRAP, ANO6, ERVFRD-1, DEFB104A, ARMCX1, ANPEP, APOLD1, PREB, GLDN, CDH5, KRTAP1-4, MS4A2, WNT5B, ZNF311, ZNF583, COPS8, DNAJC9, AASS, HEATR1, ZPBP, SBDS, GRP, PTCD1, LZTS2, DHCR24, CACNA1F, LYPD1, CLCF1, GJD3, FBXO3, HMOX2, ZNF433, MRPL2, FYN, FAM78A, SACK1B, ASB11, RSPH10B, COL15A1, EML1, PDE4C, OAZ2, DAAM2, HOOK1, PRTN3, FRYL, RPL23, CPT1B, WDR35, PRSS22, ZZZ3, RIT1, ZNF331, MICAL2, CCDC9B, PARVB, CAPN13, GTF2A1L, DEFA6, SFRP1, TMEM91, GCLC, SLC22A31, SCIN, SNF8, KLC2, CCDC7, KDM2A, DHX32, ATP2A1, DYNLT4, BRIX1, HMGB2, PRRC2C, PRKG2, ADORA2A, UCP3, B4GALT7, TMCC3, DDX1, EXTL3, GNE, PTPN3, FBXL5, UBE2L3, GLB1L3, TMT1A, TMEM68, CPOX, FAM156A, LRRC20, DPH3, KRTAP13-4, IKBKG, PARP9, C19orf25, COG7, PCBP2, C1QL2, BRDT, PYM1, MMP25, PPP2R5A, CILK1, PANX1, BEND7, EXOSC9, NLRP4, PCDHB8, DONSON, AIPL1, STRA6, F8, TRIM23, CHERP, MCUR1, LCP1, VWA7, CHADL, TFPI, CCDC97, RNASEH2B, GAGE12H, ZNF721, TRIM45, NDUFB9, ACAD8, DRC4, RABGAP1, GZF1, RGS2, H3C11, SPATA22, CMTM7, C10orf95, KRT37, CARF, SETDB2, SSTR3, GTF2IRD2, SUGP2, BFSP1, NAGPA, RGS4, ZNF304, ESPL1, PPIH, TJP1, MGLL, DCN, PLXND1, TRIM69, UGP2, DCAF12L1, ELOVL1, PCDHGC5, BMERB1, EPHB2, TMEM94, DDB1, SNX10, APOBEC1, AASDHPPT, RNASE8, AMBP, DEPDC5, SARDH, PTPRN, RNASEH1, RPS12, ACTRT2, SLC35G2, NT5E, EXPH5, ODAPH, MMRN2, RAPGEF3, CD300C, COX18, ENHO, AP3S2, CD82, SERPINB8, ALG9, GAS7, S100A9, DYNC2LI1, CKMT1B, GPBP1, KCNJ12, OLFM4, LYPD5, SYT8, AIFM3, COQ9, A2ML1, TMEM160, ACAA1, G6PD, IRAK3, CPEB1, KATNIP, M6PR, RNLS, ADD2, SELENOP, XRRA1, TTC9C, GCNA, SZRD1, ARHGAP5, ATP6V1C1, SFI1, KIF1A, IMPG2, TRIM17, FPGT, NOLC1, TEX10, CSH2, IGSF6, EXOSC6, PDZD11, TOMM7, SNRNP27, EXOG, DAG1, TNFRSF10B, SLC67A1, FNDC11, COPS9, ARL15, RAVER2, ALK, XTBD1, FAM91A1, C1D, VAMP1, TCF21, CNTNAP3B, EPM2A, NLRP5, AKT2, BTBD8, C1QL4, KIR2DL4, KDM4C, RAD51, USP33, MINDY1, NEK4, ORC3, C12orf76, LYRM2, MBD3L5, CYRIB, LPCAT1, FAM53B, AP1G2, SLC34A2, SPG11, SPOP, NUSAP1, VTI1B, SIM1, RPL24, PRPF31, COQ3, TUT7, EDEM1, CA13, SH2D2A, KIAA0040, PRDM4, CCDC88A, COL23A1, TP53I11, TBC1D3F, KCTD16, AHNAK, PHTF1, TNRC6B, ABLIM1, GLT8D2, MIA, CPED1, WASL, TICRR, GALC, HNRNPU, ZNF30, AMY2A, B3GNT9, ALDH4A1, MYO1C, WDR86, NAF1, TAF6L, TIMM44, ITGB7, CUL4A, ZNF175, HPCAL1, UEVLD, UPF3A, SLC25A51, POGK, IBTK, LRCH3, FAM177A1, IQCF1, PITRM1, CENPS-CORT, ZNF684, TSPAN3, RC3H2, LRRC72, SNX32, SLC71A1, IGFL2, ENGASE, B4GALT3, SLC25A30, IL15, ACAT1, PHC2, DZIP3, ATP2B3, WDR20, MPC2, SPMAP2, RUSC1, LCMT2, CCR8, PEAK1, TNNI2, CAMTA1, NAA25, EMC2, ATG16L1, DPP6, SAA1, GPR176, WFIKKN1, PTER, EXOC1, SPATA6L, UPP1, SLC25A18, UCHL5, CDK5R2, FKBP5, ABCG1, FOLH1, SFT2D1, PSMD8, POLR2H, DNASE1L1, DNAAF2, DFFA, SIVA1, FAT3, SRRT, TOP1MT, PAQR5, CSNK1G3, RTP3, DPYSL5, IFT43, CLPSL2, GIGYF1, ATP5F1C, TMEM213, NSD2, CNGA1, CBLC, ADAM30, DSTN, DTX3L, FCGR3A, GTF2IRD2B, PIK3AP1, PRKAA1, RPAP2, EHD1, TSPAN4, ZNF354B, SEMA4B, GP1BA, ZNF112, C22orf23, HDAC2, SRP14, METRNL, ZIC4, LAMP3, ZNF544, S100A12, METTL15, RFXANK, SLC7A6, TRAM1, RAD17, ZFX, TNFAIP2, TP53I3, MAST3, GHR, RBM12B, COLEC11, POR, RBBP5, CAST, MDC1, ACSL1, PNPLA8, TXNDC2, ZNF343, FAM133A, CTNNA1, UACA, ZNF260, OR8D4, DGKZ, PUM2, CENPI, RPL10L, MOB3A, RNASET2, SNURF, CCL3L3, PDLIM5, AURKAIP1, CCNY, GABRG3, EXOC4, IFNGR1, TMEM45A, BTNL8, ADAM15, HSDL2, PCDH20, ZNF843, TEDC1, HNRNPF, SPOCK3, P4HA2, GTPBP4, POMC, ADI1, GOLT1B, CD274, TAMM41, PAPOLB, ODF2, MTX3, LTB, RABL2B, KIF1B, CIROZ, TDRD6, KIAA0319L, ATP2B4, GGA3, NRG1, CSRP2, USP32, RSPH10B2, PTEN, TUBGCP5, FSCN1, ZDHHC7, NAPEPLD, LAMC3, TFG, KLHL27, MBNL1, LAMC2, DHTKD1, HTRA1, MAPK4, BTBD7, CSE1L, CCNB1, FSHB, SPA17, COMMD4, PKN1, PRRG1, ZCCHC3, ARFRP1, CCDC136, MAP3K11, PSAP, GCGR, TCF4, DPP4, SPATA33, GPR137, PTPN12, AMOT, IRS1, POPDC1, ERCC2, SLF2, P4HTM, DTNBP1, LASP1, BRF1, CDKN2B, UTP20, MAGEA4, H2AJ, SLC46A2, ZNF576, UBE2V1, MAPK3, APOBEC3H, INTS3, MAFF, SLC10A3, AKNA, SERPINB9, GTF3C6, EBI3, AP2A2, SPN, FOS, LRRCC1, PTBP1, RASSF1, PF4V1, CCDC57, NOP14, CARHSP1, THAP4, CHAT, GSTT2B, CHIT1, SPHKAP, PTF1A, GM2A, C1orf141, CPT1C, BRD1, PADI4, PHETA1, RAB41, KRTAP3-2, MICAL3, TEX261, ESRP2, RPS13, PCNX1, ZNF839, PAQR8, ZNF561, MTHFD1L, NDUFA9, TAAR6, ERI2, HSP90AB1, PLS3, TMEM202, SPART, NTHL1, ITLN1, PLEC, TBC1D31, ZSCAN10, ANAPC7, FXYD4, CHGB, GNAI1, PKP2, IGFBPL1, ZNF565, TSLP, PSMA3, PTGS1, DFFB, ZNF155, LETMD1, SC5D, USP30, DNAJA2, CRABP2, HRH1, RAB43, CWH43, RGR, LRP8, TSSK1B, TCF7L1, MTUS2, GSTT2, NFE2, MAGEB2, ANXA3, CC2D2A, STARD7, C15orf61, SHLD3, TTC16, TMED4, PLA2G4C, TFPT, TCEANC, SERPINH1, PRR23B, AKAP10, GRK4, CAPN1, ARL6IP6, TPM1, SIAE, RHOBTB2, MEIS2, LLPH, EPB41L1, RPS15, ALOX15, C1QBP, ANK2, VOPP1, GSKIP, NEDD1, CENPA, UFC1, DDR1, TBX19, SSPN, ZNF248, WDR27, PCF11, TPD52L3, BICDL1, CCDC106, TRIM4, AADAT, KLK14, IPO8, MAP7, CNTN1, TBCK, POU6F1, DDX42, JMJD8, PEX12, RPL34, BTBD10, CAVIN3, AP1M1, SHKBP1, KCNE4, MTA3, DHFR, TMEM236, MCF2L2, PGAP3, MCM10, SLC22A3, CCDC171, SH2D5, TMEM25, DNAJC19, ENTREP3, SLC25A25, LRRK1, TTLL10, HEXB, NBEA, CDK18, RTN1, GALNT14, WNT5A, PSTPIP2, CRADD, USP8, SPATA31G1, TMEM129, B4GALT4, SKA1, NKX2-2, CTTN, RPP21, ZNF766, ACP3, RAB11FIP2, ZC3HC1, BAAT, VPS9D1, MR1, DNAJA1, ANXA11, TPD52L1, STEEP1, CSGALNACT1, ABTB1, NBPF8, AFG3L2, PLEKHG6, MPND, LYRM1, SYNPR, MVK, LBX2, SH2D3C, XRCC4, PPP2R3A, SOCS7, PCNX3, ABR, MBD3L3, TMEM231, ACKR2, BBX, RPL32, SPATS1, ACTBL2, TCF3, PTRH2, CANX, DEFA4, HIGD1B, AQP3, PRR16, EFTUD2, HERPUD1, CSH1, TMEM128, POGLUT2, CTAG1B, PLXNC1, STAT4, KIFC3, ZNF460, OR2T11, ISG20L2, PAN2, SYNPO2, INTU, TTC36, ZSWIM2, RAD18, PARP15, SLC13A2, RORA, KIF4A, XXYLT1, CNNM2, SPO11, PIK3CG, TDRD9, GABRE, BBS7, FANCL, UBE2E1, M1AP, MEF2B, MZT2B, RGS3, KRABD4, BPIFA3, BSN, N4BP2L2, METTL22, FAM151A, PRR30, ADCY7, ZP2, PRKAR1B, TMEM167A, CTAG1A, PUM1, GNB5, AACS, HRH2, EPN3, SLC29A2, MTA1, CCDC68, C8orf82, CLEC4C, GABBR1, CCDC85C, CELF1, LAPTM4A, SMTN, KRT19, COLGALT2, RAD51B, SLFN12, MVB12A, HSD17B12, F12, VPS53, TNC, ANXA4, FBXO32, SERGEF, TAF9, SULT1A3, SMUG1, ABCF1, GAPDHS, ZBTB17, ANO8, SYNE1, HERC3, ARHGAP12, TEKT4, TRHDE, ZSCAN31, PROS1

Column: aging-10-101413-s003.xlsx-Primates_negative_corr-geneidnameonly
Caption: with a different number of species, assessed for significance adjusted to give a q-value (**Table S3**)
Genes (56): ACTRT2, C12orf76, CCDC159, KIF4A, MEF2B, SNRNP27, COG7, GLYATL2, UEVLD, SACM1L, PDZD11, SNX32, IQCF1, KRT37, PLXNC1, PRRC2C, CDH5, S100A12, HADH, DHCR24, PRR30, BTBD8, MEIG1, CUL4A, UBE2L3, SF3B5, KIAA0040, OLFM4, ATP2B4, BEND7, PUS7L, PRKG2, CSH1, FAM78A, CSH2, ZNF561, VPS53, CSE1L, CPED1, SIM1, GOLT1B, NBEA, FCGR3A, TUT7, PLS3, NKX2-2, IKBKG, RAD18, RBP3, TSLP, APOBEC3H, CCDC171, RNASEH2B, SYT8, RPS15, CDC42BPB

Column: aging-10-101413-s003.xlsx-Primates_positive_corr-geneidnameonly
Caption: with a different number of species, assessed for significance adjusted to give a q-value (**Table S3**)
Genes (890): CDK18, CKMT1B, GABRG3, EXPH5, ADD2, CALN1, NAGPA, PRKAR1B, ZCCHC3, CAST, CIROZ, BTBD10, GNAI1, SLC10A3, ZNF583, AP1G2, GAGE12H, GSTT2, GAGE12F, KCNE4, FNDC11, SPATA31G1, MMP25, P4HTM, GAS7, PTPN3, TRIM45, SLC46A3, LLGL2, RGS4, PANX1, POGLUT2, PTBP1, PKP2, HEATR1, GALC, BFSP1, KRTAP13-4, LPIN1, ACAT1, TMEM94, TRIM49D1, BAAT, WNT2, BPIFA3, TMEM231, ZNF684, LYRM2, AACS, PEX11A, DPP4, ABCF1, CCR8, DZIP3, ATP5F1C, RSPH10B2, AP3S2, SZRD1, RUSC1, ZDHHC7, UACA, ARL15, BRAP, AKAP10, SOCS7, NTHL1, PRTN3, LAMP3, MAPK4, ZNF260, MPND, SPACA1, USP30, WNT5B, WDR35, HERPUD1, EML1, TP53I3, RABL2B, BCHE, C1QL4, WDR93, CACNB1, TMCC3, RPS13, UFC1, SKA1, KCNAB1, MDC1, TAF6L, KLC2, ZNF404, CCDC88A, VAMP1, JMJD8, PEX12, APOLD1, MTUS2, SLC22A31, TNNI2, PF4V1, COPS5, MCUR1, TCEANC, SHLD3, ESRP2, SLC25A30, TCF7L1, STRA6, ATP5MC3, EXTL3, USP8, ZNF843, TMEM202, EXOC4, AADAT, SLC71A1, GPRC5B, TRHDE, ECI1, PRDM4, PSTPIP2, TCF4, WASL, ALDH4A1, ZFX, CELF1, TSSK1B, TTLL10, LPCAT1, PIK3CG, CNTNAP3B, ANXA3, FAM151A, MTNAP1, PKN1, NAF1, COQ3, CRADD, TBC1D3F, KRTAP10-9, GCGR, LZTS2, RAD17, TBCK, MVK, RNASE8, TRIM69, ASB11, SEC23A, FSCN1, PTPRN, NUSAP1, EPM2A, LMBRD2, TTLL5, OR2T11, TMEM128, FOLH1, PAN2, DAG1, CAVIN3, KIR2DL4, ZSCAN31, CHAT, SYNPR, ZZZ3, FYN, MVB12A, GLB1L3, GTPBP4, RBBP5, TOMM7, CDKN2B, GPR176, SPATA3, MAPK3, COL23A1, C22orf23, LAMC2, SPOCK3, ZNF576, TCF3, ADI1, SPATA22, SPOP, CARF, ZNF678, INTS3, GPR137, SHANK2, DYNC2LI1, CTAG1A, LRRC20, CCDC136, PTGS1, TMEM68, ZPBP, GRP, CA6, SRP14, NLRP4, UPF3A, ZNF175, MPC2, FAM91A1, PTER, TICRR, POPDC1, TTC9C, MCM10, CYRIB, BBS1, ZNF433, RAPGEF3, ZNF354B, PCDHGC5, GABRE, ZNF155, RGS3, IGSF6, NEK4, ADORA2A, HNRNPF, FXYD4, FOS, SPHKAP, IBTK, CMTM7, YARS1, ZC3HC1, PAPOLB, NDUFB9, TAAR6, SFT2D1, TPM1, VTI1B, TAMM41, KDM4C, ADCY7, NLRP5, CENPA, LILRB5, PARP15, TBX19, KATNIP, B4GALT7, RPS12, C10orf95, TFG, PLCE1, RNASEH1, HMOX2, ZP2, TMEM236, PCDHGB2, HSD17B12, UPP1, ATP2A1, XRCC1, RPL23, DPP6, CD274, CC2D2A, WDR27, NAA25, ANXA11, STARD7, VWA7, RPL10L, B4GALT4, LASP1, ACAA1, RFXANK, CTAG1B, GM2A, AP1M1, CDHR2, TEX10, B3GNT9, TMEM167A, FBXO3, ZSCAN10, CHGB, RTP3, M6PR, GSKIP, PITRM1, PAPOLA, DEPDC5, DFFA, RGS2, MBNL1, BSN, ISG20L2, LRRCC1, SHROOM3, MAFF, BBX, VOPP1, ATP2B4, UBE2V1, IPO8, DDB1, MRPL2, ZNF565, AFG3L2, MAGEA4, SLC25A51, TBC1D31, SFRP1, KRTAP3-2, DTX3L, TRIM23, SULT1A3, EMC2, XRRA1, CWH43, F8, MICAL2, PPP2R3A, RPH3AL, COMMD4, NOLC1, CTTN, DHTKD1, BBS7, TNFRSF10B, TMEM160, C19orf53, POGK, POLR3D, ZSWIM2, PBX2, MINDY1, WNT5A, DHFR, UBE2E1, GJD3, HRH2, ACP3, SNX11, NAPEPLD, F12, AQP3, RAD51, PRR23B, KRTAP1-4, TTC16, DCAF12L1, GNRH2, DDX5, ANAPC7, ABLIM1, PLEKHG6, SERGEF, C8orf82, BRDT, CCDC57, SRRT, DEFA4, CCDC9B, PTEN, CILK1, DTNBP1, CAPN1, SACK1B, SLC25A25, HEXB, G6PD, CPEB1, TMEM129, ALOX15, CD82, DFFB, SPN, CPT1C, LYRM1, HDAC2, MAP7, S100A9, C1orf141, MBD3L3, ERI2, NADK, PDLIM5, PUS1, TMT1A, BTNL8, PYM1, ANPEP, TMEM25, SMUG1, SERPINH1, MTX3, PARVB, RPP21, DDX1, PPP2R5A, SH2D5, P2RY6, ATP2B3, XTBD1, DPH3, CRISPLD2, ABAT, PRPF31, TCF21, PHC3, NBPF8, AHNAK, DRC4, POR, MGLL, PTF1A, CAPN13, ABR, PLXND1, PCDHB8, KIAA0319L, PAQR5, SLC44A5, SPG11, GAPDHS, RAF1, DSTN, BRIX1, FAM53B, ZNF304, LYPD5, HRH1, ENGASE, TXNDC2, CLPSL2, LCP1, ZNF248, EFTUD2, FRYL, PIK3AP1, EPB41L1, ZNF112, ST3GAL4, RAB43, RAD51B, PARP9, H3C11, RIT1, NMU, M1AP, GABBR1, KIF1A, MEIS2, FAM133A, BICDL1, PHC2, CHIT1, GTF2A1L, STEEP1, RORA, MYO1G, NMI, DEFB104A, SIVA1, ANAPC1, GLDN, EXOC1, RTN1, PNPLA8, PDE4C, RASSF1, ENHO, LAPTM4A, KLK14, ITLN1, EDEM1, C1D, ANO6, SLF2, ODF2, UCP3, TOP1MT, HTRA1, LBX2, ANO8, LETMD1, RHOBTB2, COPS8, KRABD4, SSTR3, DHX32, CPOX, IRAK3, AMBP, BST2, FPGT, SSPN, RPL34, NT5DC1, MYO1C, SAA1, RPL24, RNASET2, DCN, HNRNPU, KPRP, C14orf39, CACNA1F, HSDL2, SUGP2, GCNA, ACKR2, GOLPH3, GRK4, ALK, SPATA6L, DNAJA1, MR1, METRNL, SNF8, ELOVL1, SLFN12, SFI1, CLDN15, DNAJC7, GGA3, CCDC97, PRRG1, IGFBPL1, AKNA, PAQR8, MAGEB2, GABRB3, KANK2, NIPSNAP3B, UCHL5, RGR, GHR, ESYT2, DEFA6, FAM177A1, MTA3, PSMD8, SLC19A1, SLC7A6, ITGB7, EPHB2, KIF1B, CCDC7, FAM156A, SHKBP1, FHL1, ERVFRD-1, ANXA4, RSPH10B, C15orf61, CNNM2, PGAP3, CCNB1, SERPINB9, SELENOP, CLEC4C, CRABP2, PCF11, A2ML1, XXYLT1, EPN3, PCBP2, RBM12B, PHTF1, SMR3B, COX18, SLC67A1, EXOSC6, NFE2, POLR2H, PADI4, ATP1A4, C19orf25, SLC66A2, SPO11, IL15, BRF1, ZNF331, GP1BA, LTB, ZIC4, USP33, RC3H2, TUBGCP5, ORC3, RNLS, AKT2, TEKT3, IMPG2, ZNF460, AASDHPPT, ATP6V1C1, SC5D, AURKAIP1, POMC, TRAM1, MELK, TEX261, DNASE1L1, SPA17, KRT5, WDR86, RAVER2, ARFRP1, AP2A2, RGS7, PLSCR1, DPYSL5, MTA1, EXOSC9, HAUS6, P4HA2, FANCL, MAP2K5, SCIN, TNRC6B, SNX10, CREM, PHETA1, H2AJ, HPCAL1, AIPL1, SLC34A2, TEKT4, IFT43, SNURF, EIF4E3, CCL3L3, NBPF6, GPBP1, COLGALT2, ARHGAP12, COLEC11, ARMCX1, SMTN, COQ9, COL15A1, SLC29A2, DYNLT4, MPP7, SBDS, SEMA4B, SLC1A3, OR8D4, DDR1, EHD1, BMERB1, SPATA33, NBPF4, SEMA3C, KLHL27, DONSON, NRG1, HERC3, APOBEC1, ZNF766, GCLC, PRKAA1, DNAAF2, ZBTB26, FREY1, CA13, FBXL5, FPR3, DGKZ, KRT19, ZNF343, EXOG, ABTB1, BTBD7, MRPL54, CENPI, SARDH, CHADL, PLEC, TFPT, UTP20, SLC22A3, ITM2C, PEAK1, BCCIP, ACSL1, NOP14, TNFAIP2, THAP4, NEDD1, LLPH, EBI3, VPS9D1, NDUFA9, PTPN12, NSD2, CLCF1, WDR20, LRCH3, ZNF30, SPATS1, PUM1, IFNGR1, PPIH, BRD1, WFIKKN1, PUM2, TFPI, ABCG1, DNAJA2, CSNK1G3, MZT2B, TPD52L1, GTF2IRD2B, LAMC3, B4GALT3, RPAP2, TSPAN4, PRR16, PTRH2, ZNF311, RAB41, PROS1, ASCC2, CEP192, GNB5, TRIM4, MBD3L5, SERPINB8, TPRKB, UBQLN2, PTCD1, CCIN, HSP90AB1, ZNF721, JAGN1, ADAM30, HIGD1B, N4BP2L2, CCDC68, SQSTM1, FAM186A, IGFL2, HOOK1, PRXL2B, ODAPH, C1QBP, REPIN1, STXBP2, MIA, CHERP, FAM174A, CANX, MCF2L2, SLC25A18, PLA2G4C, UGP2, CSGALNACT1, SPMAP2, ZNF839, AMOT, SPEM2, DAAM2, POU6F1, RAB11FIP2, GIGYF1, CD300C, TDRD9, TMED4, CCDC85C, C4orf51, SETDB2, TEDC1, AIFM3, ADAM15, SLC13A2, NFX1, ALG9, INTU, SYNE1, RABGAP1, SYNPO2, TSPAN3, PSMA3, MICAL3, MRPL28, TPD52L3, GALNT14, TMEM213, LRRC72, SLC16A5, PCNX3, TNC, USP32, CNTN1, CARHSP1, CNGA1, ZNF43, ZNF544, ACTBL2, SLC35G2, RAD54L2, GTF3C6, H4C16, SIAE, GZF1, CSRP2, C1QL2, KCNJ12, DDX42, AASS, GNE, MAST3, ARHGAP5, ATG16L1, TMEM45A, CCDC106, ARL6IP6, FBXO32, PSAP, COPS9, LYPD1, ASIC3, AMY2A, ANK2, CENPS-CORT, MS4A2, RNF185, HMGB2, SPART, FAT3, TDRD6, DNAJC19, PCDH20, STAT4, TJP1, ESPL1, GEMIN2, FSHB, ACAD8, CES3, ENTREP3, NT5E, LRRK1, IRS4, GTF2IRD2, MLST8, PRSS22, LCMT2, XRCC4, SLC46A2, FKBP5, CAMTA1, CTNNA1, TAF9, GLT8D2, OAZ2, IRS1, CCNY, MAP3K11, CPT1B, TIMM44, MOB3A, SH2D3C, TP53I11, SH2D2A, CBLC, GSTT2B, ZBTB17, MMRN2, BLTP1, METTL15, KCTD16, KDM2A, TTC36, ERCC2, RPL32, ANG, CDK5R2, TMEM91, DNAJC9, TRIM17, MTHFD1L, LRP8, PCNX1, KIFC3, PREB, METTL22, SHPK
